Paper: PMC11209862
Source: Rummagene, which extracts columns of genes from supplementary tables. Genes are given as human symbols even where the study used another organism, and not in the table's order.

Column: ol-28-02-14511.nxml-Table_I-Unnamed_0; Supplementary_Data2.pdf-0-Gene; Supplementary_Data2.pdf-1-Gene
Genes (8): ADAMTS6 CACNA2D1 CAPN6 GDF15 SAA1 SAA2 TIE1 USP26
